Paper: PMC11659292
Gene lists read by software from the paper's tables and supplementary files (Rummagene). Names were converted to human gene symbols, whatever the organism studied; row order is not kept.

Column: DataSheet1.docx-1-HRR_Mutation
Genes (11): ABRAXAS1, ATM, ATR, BRCA1, BRCA2, CDK12, CHEK2, FANCA, PALB2, RAD51B, RAD51C
